Paper: PMC8560141
Gene lists read by software from the paper's tables and supplementary files (Rummagene). Names were converted to human gene symbols, whatever the organism studied; row order is not kept.

Column: 251_2021_Article_1230.nxml--Gene
Caption: intact NLR genes in the Malayan pangolin, as compared to 20 in human and **1**  Presence and absence of NLR genes in pangolins and other mammalsNOD1NOD2NLRC3NLRC4NLRC5NLRP1NLRP2NLRP3NLRP4NLRP5NLRP6NLRP7NLRP8NLRP9NLRP10NLRP11NLRP12NLRP13NLRP14NLRX1CIITANAIP
Genes (22): CIITA NAIP NLRC3 NLRC4 NLRC5 NLRP1 NLRP10 NLRP11 NLRP12 NLRP13 NLRP14 NLRP2 NLRP3 NLRP4 NLRP5 NLRP6 NLRP7 NLRP8 NLRP9 NLRX1 NOD1 NOD2
